Source: Rummagene, which extracts columns of genes from supplementary tables. Genes are given as human symbols even where the study used another organism, and not in the table's order.

Genes (877): SSX2B, SLCO4A1, G0S2, LBX2, ST3GAL3, SIK2, ZFAND2A, ZNF326, PDE12, COL4A3, SGK3, LIN7C, PCDHB14, ALKBH2, TTC28, EIF2B3, RPL37A, TMEM263, AP1AR, FYB1, HP1BP3, MYRIP, TNPO3, F11, ANAPC5, CRPPA, H3-3A, DRC3, HSD11B1, SPTBN5, DDX4, ATAD1, COL18A1, LPP, PELP1, TMEM245, RARB, NBPF11, PCGF1, TSKU, CEP295, RRP1, SLC38A2, TRAF3IP3, USP21, SWT1, ISL1, WDR45, THUMPD3, PLXNA2, CEP85L, IDI1, CEP72, ENOX1, MZT2A, ZNF141, ADAT2, LRRC7, KLHDC9, RNFT2, MFAP3L, CBY1, ZNF165, POTEF, SUCO, HOMER1, ARL5B, ITSN1, COA6, EGFLAM, SMARCA5, TP53INP1, AFF2, CATIP, GPC1, AS3MT, GASK1B, ATP6AP1, TMEM140, ZBTB47, LRBA, NUTM2G, ST8SIA6, KRTAP5-2, ADORA2A, RAI2, MACF1, HOXA5, KRTAP5-1, PXMP2, PPM1G, CLSPN, BCAS4, GIMAP6, VCF2, AGO4, TMEM147, BBIP1, TMEM44, PITRM1, ZNF496, NDUFAF5, MCMDC2, HS3ST4, TBXA2R, OR4F16, DSTYK, KIF19, FRAT2, FUT2, IQCJ-SCHIP1, PDCD4, PDCD6IP, EPN3, ZNF519, SHC3, GAD1, CALCB, PVRIG, CEL, NEK2, STAG2, CTBP1, BRD3, KIF11, SLC39A12, PCBP2, PEX1, HYCC2, EIF1AX, PDE5A, HSFY2, FXR1, EFCAB13, ERAP1, MYSM1, NPHP1, KLHL2, CSTF3, FSIP1, A1CF, PEX11G, ZFTA, ROBO1, RGMB, CACNG8, MRGPRG, SLC38A4, KPTN, EIF1B, SCHIP1, SRRT, ZNF652, SLC35A3, ZDHHC3, MYL9, EIF4EBP2, PRKAG3, DES, NEDD4L, GTF2I, TOM1L1, FGD6, BORCS5, HOXB6, GDI1, ESF1, ZNF516, MOB2, WWC2, DDN, FGFR1OP2, SLC9A3, DGCR2, ATG7, ZBTB46, MAP3K4, SLC22A4, CDKAL1, VPS13B, TTC39A, ARFIP1, DUSP4, SYTL4, RAP2C, HLA-F, CYP20A1, PITPNB, SPATA6, TSPAN4, ZNF638, PTH2R, TRIM33, PRAC1, MAPT, RAB3B, INPP5F, CCDC18, DUSP5, ZFYVE9, FEM1C, CKMT2, TUBA4A, BRD4, NR6A1, ADGRD1, TBC1D5, UNKL, SELENBP1, ITGA4, GRHL3, FKBP5, SPATA32, SLF2, INTS9, LRRC75A, GABRR2, CCDC50, SPAG17, EYA4, EIF4G2, GFPT1, CHD8, ZFHX3, PIAS2, PTP4A1, KCNJ10, CBR3, SPMIP2, PDE2A, ZCCHC9, TNFRSF14, IL6R, PHF14, NUP210L, SPATS2, SH3PXD2A, GOLGA4, KIF23, OR13H1, CD84, BDNF, C1GALT1, LMOD1, RIC1, FAF1, EPGN, DCBLD2, C5orf58, ZFAND1, C9orf40, KLHDC2, ILRUN, SCOC, ENTHD1, PARP8, PRKAR1B, RAE1, DNAAF19, ZNF688, SIX5, UBR4, PHF21B, BTG3, SNED1, U2SURP, PLGRKT, CSRP1, ATP13A5, PBRM1, CACNA1G, PCNP, CLDN14, KCNE4, FAM107A, ITPR1, POMZP3, ZNF561, SETDB1, PRDX6, HIVEP3, STAG3, ATP12A, ARMC1, TAF1A, SFPQ, CYP11A1, SLC39A10, ZNF678, TOX4, CCNC, CNN3, POPDC3, TUFT1, MACROH2A1, OGFR, LRRC37B, TAF9B, FAM169A, NNT, RAB3GAP1, GOLGA7B, ZNF32, AKT3, HDAC4, SPATA2L, GNB1, DUSP16, PGAP2, CXCL2, HORMAD2, BTBD19, METTL15, TIPARP, VAPB, LRRC37A2, NRIP1, SSC5D, JPH3, TLR4, AHRR, NARS2, ZNF74, TRAP1, PAQR5, DNER, PIKFYVE, NFIB, LDB1, GYG2, SCML2, PAX6, CHODL, ASB6, MAGI2, TAX1BP3, FAT3, APC2, DPH3, PDZD2, HOXA4, INO80D, RFFL, HOXB5, ISY1, FAM151B, KPNA1, AGPAT4, EPN2, BTD, COL26A1, ADGRV1, PPM1A, L1TD1, DBH, IL17D, ADAM12, MIEN1, RABGEF1, TAF3, TMEM255A, PSPC1, RINT1, ASTN2, TOMM22, CLEC4A, MAPK14, TEPSIN, ARHGEF26, DRC8, GSTM3, SLC25A25, TAPT1, MUSK, EFCC1, NFASC, P2RX6, TREX1, CEP57, CAMSAP1, SHOC2, SH3BP5L, MRPS22, ARL13B, PIN4, RGPD2, RSBN1L, TMEM41B, USP27X, DENND1A, MVD, IL17RB, IPO5, C2orf69, MAN1B1, ALKBH7, PHC3, LPIN2, NTN1, OPTN, TJP1, ZNF609, CDK13, KANSL1L, SLC12A2, TRPV2, HEPHL1, ENTPD6, CCDC158, TBC1D22A, CALHM2, EPB41, PDP2, TRIM28, CROT, TADA1, HAND2, ALG1L2, CNTLN, LCAT, SECISBP2L, CYP21A2, CTXN1, DTX2, IRF2BP2, TGIF2, SPPL2C, PCED1B, ARMC9, VPS26C, POLE4, AP2B1, ZSCAN2, ZCCHC17, TES, NBPF15, LSM5, NKTR, CNTROB, HOXC10, TRAPPC13, REV3L, PKD1L3, PARG, CFAP47, HOXC6, PGM3, LRIG1, LTBP1, TSBP1, AFAP1, LEKR1, TMED4, PHB1, RBPMS, KCNQ1, ENG, GTF2F1, SELENON, UXS1, RGS7, NDUFAF6, RPS14, ANKRD13C, ZNF547, TXNRD3, EPHA2, PPOX, HK1, CLCC1, S100A16, MAT2A, PTPN23, SZRD1, AKAP19, AXDND1, PRR15, BCR, DR1, TRIM23, GPBP1L1, SUN2, TFAP2A, GCC2, NUP153, GFOD2, PROX1, CERKL, CACTIN, COL5A3, DPY19L3, AGO1, NAT14, ABHD11, CCNE2, SDCCAG8, MAGI1, TRAM2, RGPD1, CHKB, FUT4, CALCA, ZNF138, ARL8A, POM121, RAB3GAP2, SPTLC2, LIMS3, NR2C2, ANKMY2, ERCC6L2, UBAC2, DENND1B, TSGA10, RHPN1, CNTNAP3B, ABTB1, RNF185, TIPIN, BTBD2, APLNR, PTTG1IP, RPAIN, CADPS2, PXDC1, GRHL1, THADA, LRRC8C, STX8, DIAPH2, ZNF365, LAMA5, QKI, HOXA3, EHBP1, CAMTA1, SHISA4, TTYH2, B3GALT1, BIN3, SLC16A4, SCCPDH, DEAF1, GLYCTK, CLDN18, BMP8A, TRPM5, HDAC2, UCHL5, MUC2, SLC9A9, COLQ, ERGIC3, TMEM221, ZFY, CHLSN, GLRX5, TRIM52, DUSP8, MRPS28, LYSMD3, MTHFD2L, PPP3CB, ACOT4, CD274, ZNF721, MYH9, ALKBH3, CEBPA, FAM185A, PPP1R35, SLC2A9, C16orf54, ATXN3, CHKA, ZSCAN30, SPDEF, DOP1A, KIAA0825, ENPP1, CCDC74B, GRIK1, LHX1, FSTL4, WDR90, CELSR3, TRIM24, ING2, HIKESHI, TTC3, ABRAXAS1, ZER1, SSX2, EMC10, EPHA4, EEF1G, HSD17B1, TMEM151A, BRD7, TLDC2, NUDT13, ERV3-1, NBPF3, SCIN, OR4F3, RABL3, IQCH, DDX11, GALNT7, SLC30A4, USH2A, ZNF273, BRCA1, AIFM3, COX11, CNST, EMC1, MORN1, PTPRN, MACC1, PACRG, STXBP4, NR3C1, NDUFA7, ANKRD44, DMXL1, LIMS1, SLC27A5, SLC1A5, UBALD1, PRKAR2A, CDK10, HACL1, ART3, AFF4, WDR76, CENPF, ZEB2, NKD1, PDCD6, CRIM1, GOLGA6A, SIN3A, STEAP3, SET, TRRAP, ALPP, LRRC41, GLG1, PARD3, GHRL, DTYMK, ADAM32, HEBP1, DLGAP4, DYRK2, TMED5, TRAPPC1, FBXL20, C15orf61, IDH1, SERINC5, EPS8L3, JMJD4, ARIH2, ENTPD1, CPLANE1, CEBPZ, ARMC2, LMO2, HOXA2, SLC6A17, PRKCE, MAPRE2, DUSP7, ITGAL, TFDP2, PCNX4, TRAPPC6B, HOXA13, NRDC, GNPTG, NUCB1, RNPEP, GTF3C3, ACOT13, KIF26B, SLC16A1, FHIT, SRA1, URB1, KLHL1, MRNIP, PDCD1LG2, NAPA, WASHC1, RASSF8, POLR1E, KATNAL2, ZNF785, CRAT, SCUBE3, C1QBP, FAR1, ITGA3, CFLAR, MOCOS, BST1, UBXN6, MRPS30, CFAP52, GPC3, IGSF1, PCDH9, FLVCR1, EOLA2, ATG2B, NUP98, TRIP11, SEC24B, BCAT2, POLR3B, CNTNAP3, MANSC1, DPP10, THAP7, LYPLAL1, COLEC11, FBXL13, CAPN15, HOXA1, IDI2, TMEM51, WAPL, STIM2, NINJ2, SPEN, WLS, TDRKH, ZDHHC12, STX17, ARL17A, ADAM33, THSD7A, HAS2, ZNF628, ADGRG2, TTC29, PIGP, FNBP1, FUT8, CDRT4, ALDH3B2, ZNF143, SERHL2, KIAA1217, TMEM62, PUM1, SLC4A2, HK2, SLC18A2, GARNL3, DLAT, RAB2B, CD58, WHR1, ST6GAL2, ABHD5, TEX11, MTFR1L, PIGK, XIAP, STK3, CDC123, TNXB, FAM86B1, ABHD6, RAB11B, ARHGEF9, CSNK1D, C8orf44-SGK3, MDGA1, SPCS3, ALDH7A1, YPEL4, CANX, FBXO34, HHATL, PSIP1, PITPNM2, ZNF117, PNLIPRP3, PAXIP1, PANX1, MGAT3, ATRIP, CHL1, NUP50, CSPG4, SLC29A3, PTPN3, PDLIM4, RB1CC1, TSNAX, ZBED3, MAGEC1, IQUB, CLTA, SPTLC1, GSK3B, PLA2G4C, CLASP2, HSFY1, NMBR, USP47, MAP4K3, FAM110B, CCNQ, LMAN2, JAK1, TUT1, CARNMT1, ST7, SRPK2, PUF60, CTSH, CD320, SCAF4, RUNX1, CRTC1, LRP2BP, TTYH1, CCDC73, TVP23C-CDRT4, SLC22A16, ZNF862, SMARCE1, PTPA, ASCC3, RRP7A, MAP3K14, HS3ST5, DDX59, MAFK, SLC12A9, PTOV1, BRWD3, FOXD3, HOXC4, ELF3, ISY1-RAB43, OR4F29, FRMD4A, VIM, BIRC3, APCDD1L, C1QTNF1, IPO11, ECHDC2, KPLCE, HSPA4L, JAM3, ELOA2, LGALS8, GAPDHS, XCL2, ARMH4, PRKAG1, DCAF8, CRKL, CBX7, TTC39C, NUP88, IL17RA, SGPP2, DSP, UBE2E2
Column: 13045_2017_449_MOESM1_ESM.xls-HCCLM3_vs_MHCC97L_up-Unnamed_20
Caption: profiling of human lncRNAs and protein-coding mRNA transcripts. The array detects a total of 40,**1**  Supplementary raw data 1. LncRNA expression profiling data analysis by lncRNA microarray. (XLS 2275 kb)

Genes (484): GGACT, USP1, FUT9, FOXO1, SIGLEC7, YJU2, UFM1, H3-3A, NR3C1, HMGA2, USP8, FSTL5, XIRP2, HBG2, MYLK, ADGRV1, WDR13, CNNM4, HOXC6, ITSN2, ATL2, SYK, EPC1, NECTIN4, LMCD1, SP3, DGKH, HBE1, PGAM1, ARHGEF33, TAFA2, HS3ST4, HACE1, ASNS, UMPS, OR51Q1, CFAP47, PDGFC, LIN7C, RABL2A, RHOH, ACTG1, NUP107, UACA, SLC16A1, RPL14, FAM151B, PDE4C, JMY, FOXO3, NTN5, MEIS1, SEC13, SYT12, LNX1, NFATC2, MRPL19, MKNK1, CDH4, ANKRD17, LHFPL3, PXT1, SH2D5, SLCO4A1, CTIF, SSX4B, CALB2, NGRN, PAPLN, ETV7, SOX17, RSRC1, PDLIM5, MLLT3, RPA1, KRTAP5-1, GHRL, RBM39, PPP2R2B, MAMDC2, WDR81, HOXB3, LRRC75A, TASOR2, ZNF236, JUND, AKR1C1, C1QTNF7, SLC22A15, HLA-DQB2, RBMY1D, MYO1E, CYREN, DNM2, RFX4, MCMDC2, PDE4D, LDHA, EFHC2, KMT2E, ITPRIPL2, TAF12, POLE3, PPP1R3F, MAGIX, CNTN6, HOXA7, EGFLAM, OGT, BRPF3, BDNF, LEFTY1, OR52B6, BBS9, TSC1, PRY2, HNRNPH1, SPNS3, FTCD, GRM7, VWA5B2, RBMY1B, TRIM6-TRIM34, MIGA1, PYM1, SHMT2, CREBZF, RPL37A, LIMS1, SSBP4, ENOPH1, DHX9, SRSF7, DYNLL1, SPHK1, CHFR, ARHGEF15, HOXD9, SCCPDH, PRAF2, SVIL, FANCD2, C1orf146, N4BP2, SPECC1, MIPOL1, PCDH7, SARM1, GNA14, AMN1, ST7, SEMA6A, OR51M1, ZNF383, PGPEP1, AK4, RMP64, PMS1, HOOK3, AKAP11, INHBA, ZNF608, OR51B4, TRPC5, NEK2, PAPPA2, SLC27A1, DBP, OSER1, SSX4, ADCY10, AP3B2, RIMBP2, TNRC6B, HIF1A, KCNK15, GPKOW, TJP1, BACH2, HLA-F, ANKRD10, PSMA3, ZNF619, SMARCAL1, TEX36, HOMER3, RANBP17, CD59, APLP2, PBX3, ZNFX1, COL14A1, HNRNPDL, PRAME, FEZ1, RUFY1, ZMYM2, PPP2R5E, ERLIN2, DDX5, SLC25A6, COL1A1, EMB, TP73, RGL4, ATXN1, GPD1L, PCNA, CLMN, WDR45, MMP25, ARID4A, LRRC8A, HDAC2, FBP2, TNRC6A, GFOD1, MYCBP2, CARMIL1, RASSF4, PLXNA4, LRRC25, NODAL, SYNCRIP, SGCZ, GDF15, HMG20A, PLP2, SRRM2, FRMD4A, RFX3, TBC1D2, RPL30, PREX1, MAST4, TRIM34, ABCB5, SLC29A2, ST6GAL2, SLC29A3, KXD1, ECE2, PTN, UNC13B, DTD1, FGF13, TJP2, PANK2, ACBD6, UBE2L3, CPEB1, MET, PRDM11, TMEM132D, EML4, WT1, MINK1, WDFY2, MOB2, HOXC4, E2F6, WDTC1, NHS, ANKRD11, DIP2A, LIMS3, DDX3X, SKAP2, ATP1A1, BOK, OR51B6, OR52H1, RBMY1E, CALN1, SYT2, PEBP4, FBN1, RAB3GAP2, TRIM41, OR52D1, BCAT1, MSH2, MAGI3, ELF1, PRY, PDE6B, NUB1, TRIM5, DPYD, ELL, RHD, MED27, RARS2, SSBP1, GRIK4, CDIPT, EMC9, TMEM72, PPAN-P2RY11, RCBTB2, STK4, AKR1C3, MEI1, UBASH3B, AKAP7, GNA11, KCNQ1, ZNF202, FETUB, LIN37, RAB5A, SPIN2B, ZNF503, GABBR2, RNH1, GLB1, ISYNA1, DNPEP, PDS5A, RAD50, OR51B2, TMEM140, UBQLN3, FILIP1, MTMR9, SRSF1, PGLS, OR51B5, ADAM9, PGC, CPEB2, POFUT4, TBR1, OR51I1, CELF4, ZNF282, SLC5A11, PLEKHA7, YAE1, RBMY1A1, C1orf174, CLK1, GRM8, IQCN, DMXL1, S1PR5, ASXL1, PEAK1, RBM14-RBM4, TRIM6, PHC1, FNIP2, ABCC5, RASA2, SLC3A2, ANKRD18A, OR1B1, UNC5B, RELL1, CPEB4, NF1, GNA12, RHOBTB2, DIS3L2, COXFA4L2, NSUN3, NUP58, SV2C, ZBTB37, MATR3, HSPA1A, ADGRG2, TMEM254, SCP2D1, TM2D2, RREB1, MBNL1, CCN5, ERC2, BBX, ZNF335, TMEM63A, TSLIG3A, NTN4, MCHR2, BCAT2, MYO5A, UBQLNL, WEE2, PDPK1, OR51I2, SCARB2, MAL, HIP1R, PUM2, PPM1H, APLF, METTL15, SLC7A14, ECH1, LSM4, PRRC2B, C21orf91, ASTN2, ROS1, P2RY11, PDE4DIP, DCP1B, PI4KA, HIRA, CATSPER2, NT5C3A, ADAMTS16, NCBP1, CERKL, QKI, CREB5, GPHN, DIABLO, PPAN, SLC25A13, TEF, C5orf34, CCDC120, EEIG1, SDE2, DCN, RNF135, RNF170, LEFTY2, AKR1C2, CCT7, HRG, NLGN3, IP6K2, COLEC10, TTC23L, VMA21, ALDH1A3, AGAP9, MRGPRE, RASGRF2, HTR2A, CA11, MAST2, PLEK, LAMA2, EPHX1, PLCE1, ALG3, SEC14L1, KIF24, TMEM178A, TOB1, TRA2A, POFUT2, ZNF485, ZFP91, FKBP8, HOXA11, MZT2A, HNRNPL, NAV2, SPON2, TUBA1B, KANK1, ARIH2, PYCR2, SLC24A2, ESAM, SYN2, ESRRG, GDI1, XPC, RHEB, RSKR, FOXK2, XPNPEP1, KCNQ3, ADAMTSL1, GCNT3, CDC42EP3, MAPK1IP1L, ASAP1
Column: 13045_2017_449_MOESM1_ESM.xls-HCCLM3_VS_MHCC97L_down-Unnamed_20

Paper: PMC5395742
